Gene lists read by software from the paper's tables and supplementary files (Rummagene). Names were converted to human gene symbols, whatever the organism studied; row order is not kept.

Genes (18): ADH7, ADRA1A, AVPR1A, CHRM2, CSNK1E, DBI, DRD1, GABRB3, GAD1, GAD2, GAL, GRIN2A, HTR3A, HTR3B, OPRD1, OPRK1, OPRM1, SLC29A1
Column: v1.xml-Table_1-Gene_Symbol

Genes (5): CRY1, GRM6, GRM8, NR4A2, OPRM1
Column: v1.xml-Table_3-Gene_Symbol

Paper: PMC3689423
